Paper: PMC10086586
Gene lists read by software from the paper's tables and supplementary files (Rummagene). Names were converted to human gene symbols, whatever the organism studied; row order is not kept.

Column: EMMM-15-e16715-s005.xlsx-A_gen_B3277_RL_vs_CT-Symbol
Caption: PDX and most (> 100) were shared between the three PDXs (Fig 1H; Dataset **EV3**)  Dataset EV3  Click here for additional data file
Genes (519): GIGYF2, PIK3CG, PGM1, MAP1B, LZIC, RPL7L1, RHOF, PFKFB2, SCRN2, ZNF559, KCNH2, CASKIN1, DYNC2I1, SMC5, GXYLT2, SETMAR, VIPR1, GRAMD2A, RASL12, SYPL1, RAB26, CCDC88A, AGO3, FAM3D, TRRAP, CHKA, PACSIN1, TMEM192, PLCD1, TNFRSF21, CDK11B, RGP1, CPAMD8, POLR1G, CCDC120, MYO18B, SAA2, PI15, MAP4K4, KDM4A, ABCC9, HDGFL3, SYT8, GNG11, PPM1M, HDAC10, CSRP2, TSPAN4, MET, GNAS, FCRL2, SCX, FBXO4, SP110, DDX39B, TRAPPC11, MARCHF3, WDR20, GRK3, AP3D1, SCRG1, TRIM56, SACS, BOC, RPRD1B, TFCP2L1, MT1G, CRISPLD1, GLI3, PRUNE2, MARK1, KCNK15, HCFC1R1, INTS13, DZIP1L, RAPH1, C1R, DFFA, PRRC2C, FOLR1, TMEM158, HOXC10, SBF2, PRSS23, RBM39, MT-ATP8, C6orf89, PRRX1, CCDC12, INSIG1, BCAT2, RHBDF1, RBM25, PRR13, TET2, ATP6V0A4, CPB1, DDR2, CYP20A1, POLH, MALL, GAREM1, IL17RB, ITGB4, DOCK4, ATAD3C, MORC4, DTX2, EML6, ABCF1, GPATCH4, MGAT4B, CALD1, KAT6B, ACIN1, DNMT1, TMEM63B, LPL, PAG1, COL14A1, PRELP, SLC38A3, MEF2C, NAPEPLD, ZRSR2, RUNX1T1, CADM1, MLXIPL, CCDC24, FRAT1, NWD1, GLIS2, RPH3A, KRT14, LATS2, PGP, PUM3, PLCD4, BCL9, MCM4, FDFT1, ZNF525, FAM107A, ZNF189, ARHGAP23, PTMA, COL6A6, SPCS3, VHL, TNFRSF12A, H1-1, SYN3, ZFAND2B, EPC2, MDN1, DHCR7, POLR3D, TESK1, CGAS, TCOF1, DRC3, AEBP1, CCN3, IL18BP, CNTLN, ARHGEF17, ID4, UBE2H, SRRM2, UPF2, VCAN, H1-4, MT-ND5, SCAF1, SPRY1, UBIAD1, DDX50, PLOD1, RABL6, PAXIP1, LAMB1, PSMD7, FSD1, FASN, PLA2G4F, NEMF, KLC2, MMP24OS, ARGLU1, MYO18A, NCSTN, FGD4, ZNF611, UTP25, COXFA4, FAM50B, DLD, CCDC9B, CKAP5, SCD, CLCN5, NFXL1, ATN1, NKAPD1, RER1, TET3, TSC22D3, COLGALT2, FAM131A, RBM10, TMCO6, METAP2, ASAP3, DDX10, HSD11B2, PIBF1, RAPGEF6, PCDH1, VTCN1, GLMP, FAM193A, SMG7, PTPRA, IGFN1, BCCIP, CD9, GALNS, SLCO3A1, GTF3C1, ATP1B1, PNPT1, NOM1, ALG14, NCKAP5, RBM15B, RSL1D1, VGLL1, SAA1, NR2F2, BTN3A2, ZNF609, ANKRD17, PSMB1, BMP2, KLK5, HOXD4, TUBG2, DTNB, MT1X, CAPN8, WDR90, FKBP14, NPR3, DHRS11, KTN1, CHTF18, SDC4, TFEB, RRBP1, SLC4A1AP, ABCB11, ITM2B, NOP14, TOMM5, PLEKHN1, SMARCA4, HRH1, CCDC142, ZHX2, PDZK1IP1, RASSF7, EIF2A, PLPP1, AP5B1, ALDH1A2, MTSS2, POLR2J3, LMOD1, PER1, EML5, GON4L, DAGLA, GRK5, OR51M1, EPGN, DZIP1, FAM180A, SEMA4F, CEBPZOS, TNRC18, C1orf116, GTF2F1, PANK2, OBP2B, VPS25, C15orf40, DHDH, GLIS3, SSH3, ATOX1, KREMEN1, ZNF526, HEATR3, ZC2HC1A, OTUD6B, ELOVL6, GJC1, ANKRD65, ULK3, PRSS33, SLC5A3, ILF3, ARSA, NDRG3, DMXL2, SLC66A2, DNAJC15, GABARAPL2, STAT6, PPP1R18, SQOR, TSPAN18, KRT5, SLC35B4, SLC4A11, CCDC85B, PKMYT1, YARS1, STRIP2, CD27, BOD1L1, ARL13B, MT1E, TM9SF4, IK, LHB, NOMO3, GPT, MAPK12, ZNF587, KIAA1755, TGM2, RRAD, RIDA, SLC30A4, HRCT1, EIF4G3, MYH10, NRP2, TMEM150A, RNF139, FOXI1, KNOP1, DCLK1, GHDC, S100A4, FILIP1, PIAS3, TCEA3, UQCC4, NME3, SLTM, WDHD1, ADCY6, LYAR, PCDH11Y, KMT2B, UTRN, SEPTIN9, NPIPB13, S100A1, OLIG1, ZNF385B, SLC24A3, MT1F, DPM3, SCLT1, S100A2, MPPE1, MT-ND6, GORASP2, PLEKHM2, ZNF70, GPD1L, MELTF, RBM28, SRRM1, CPQ, PDAP1, DUOX1, PTMS, EME2, RPS18, C8orf34, CHD6, B3GALT5, SLC16A1, ZC3H13, ASCC3, SYNM, MEGF6, ITFG1, JAG1, CAPN5, CLSTN2, CDK2AP2, ETNK2, PCSK6, ISG20L2, AKR1D1, ADA2, MSH5, COL6A3, FBRS, KLHL13, CLIP2, PTPN13, RSPO2, SNAPIN, ISM1, CA12, TENM4, KCTD5, CISH, INPPL1, SUSD4, ZNF385C, KCNN3, DDIT4, RASSF2, MSN, RAB3GAP2, MAL, SUSD2, MEGF8, FAM114A1, AP2A1, CCDC66, ITSN1, MAOA, KREMEN2, ANKRD11, CACNG5, GSDMD, COL1A1, ARHGAP24, TRNT1, NDST1, GPATCH8, SRSF4, TRPV3, TBC1D31, DGKG, NRBP2, IRAK1, SLC67A1, ADIRF, KRT7, QTMAN, CFDP1, CARM1, GDPD3, NSUN3, SERINC2, EPB41L2, ADD2, ADGRF1, EPPK1, C13orf46, LONP2, WIF1, SLC37A2, LUC7L3, HIGD1A, GOLPH3, PRSS22, ARL9, NUCLEOLIN, EVPL, AVIL, GLYATL2, RASA3, DTX3, TTN, BUD23, NOP56, POLA1, SDC2, EFNA5, PPP1R3C, BRD8, GNL3L, RPRM, TMEM52, MAP2, BCAR1, F11R, MAPK10, DAAM2, ARHGEF5, COL4A1, IKBKG, NDRG2, COX7B, METTL2B, C5orf63, RAB4A, CCN2, CPTP, RPS13, PNMT, SIGIRR, LASP1NB, THEM6, HCCS, TAS2R4, MARCKS, ORAI3, EIF3A

Column: EMMM-15-e16715-s005.xlsx-C_gen_B3277_RFc_vs_CT-Symbol
Caption: PDX and most (> 100) were shared between the three PDXs (Fig 1H; Dataset **EV3**)  Dataset EV3  Click here for additional data file
Genes (175): TONSL, DNA2, SCD, NOX5, LRRC17, KRT19, MAOA, MT1G, LZTFL1, EPGN, RNASEL, FLNA, HIF3A, SYT8, MSL3, SNAI2, CCNYL1, ATP1B1, AQP4, SORBS2, PGF, PCDH9, PXDC1, KRT16, TTI2, PLTP, LIG1, LGALS3, WIF1, SPTBN5, ATP7A, TNMD, DSG3, ENPP1, UBIAD1, YPEL2, IER3, TOMM5, ADGRF1, PRRX1, AVIL, OR51M1, ARSA, MT-ND6, TRIM69, TTC19, NTNG1, PRKAR2B, PPP1R1A, SHARPIN, PPP1R3C, PSIP1, CSRP1, RBM15B, IL17RE, ZFP36L2, SPTLC3, SLC37A1, ATOH8, ISG20L2, SEC61A2, SYT12, MYH11, MT1E, NGEF, PAG1, TNFRSF11B, DIO3, ARHGAP45, HOXA10, JAGN1, ETV3L, FHL2, GINS4, FAM174B, VASH1, ERO1A, F3, DIMT1, KRT14, TSPAN2, CCN2, TMEM240, FMO2, EEF1G, SPTSSA, MET, MT-ND5, TMA16, LPAR6, HERC5, LAMB3, ZGRF1, THRB, HSPA4L, TUSC2, TAGLN, PDE3A, ESR1, ABCA5, KLC2, INTS13, KIAA0513, DCD, TSEN2, INCENP, RGS16, RSPO2, TNNT1, MRTO4, FAM3D, TNK2, BIRC3, MKNK2, H1-4, PTGS1, S100A2, SPRY1, SCRG1, RRAGD, CYP7B1, ATP6V0A4, TSPAN18, AQP7, TBC1D12, BRSK1, FOXI1, NOM1, FAM131A, TRIM67, HDAC10, SMAD7, BIRC2, NAV1, LAMA1, POLR1G, NDRG2, PACSIN1, PRUNE2, ZFAND2B, NBL1, THBS2, HSD11B1, METRN, TET3, GNAI1, CALCA, GTPBP4, RBM28, MT1X, SACK1A, KRT15, ATP2A3, B3GALT5, ADCY4, MYL9, HRCT1, PSMB8, CNN2, EPHX2, BUB1B, UPP1, MMP14, ZNF543, PEX11A, CLN6, MYO18B, TNFAIP3, QTMAN, KCTD11, CCDC107, NAA30, SAA2, SLC14A1, IGFBP3

Column: EMMM-15-e16715-s005.xlsx-E_gen_AB521_RL_vs_CT-Symbol
Caption: PDX and most (> 100) were shared between the three PDXs (Fig 1H; Dataset **EV3**)  Dataset EV3  Click here for additional data file
Genes (437): RPLP0, ATP5MG, MTCH1, IRF1, KRT7, TRIP6, DIRAS1, RPL10A, EPC2, C19orf53, MTA1, EFS, CTSZ, SMG7, METAP1, CPT1A, HDHD5, ARSD, OLFM4, RCSD1, CAPNS1, TMEM63A, RPS4X, RIGI, RREB1, WDR19, HES4, NDUFB6, SRF, NLRC5, ELK1, LALBA, CMYA5, COX17, TECR, CTDSP2, RNF213, MX2, TFDP1, RPS23, FIS1, PLAAT3, PLIN2, CKS1B, SH3RF1, UBE2E3, RPL9, TM2D1, PDK3, RETSAT, RPS18, VDAC1, CIMAP1B, C12orf43, IP6K2, AKAP7, GSTA4, MX1, IFIT1, IZUMO4, PPP1R14A, TYMP, ARID3B, ZNF395, SF3B4, LTBP3, ISG15, RPL35A, EML2, MPZL2, RALGDS, ELK3, CERT1, RAB15, ACSF3, SLC34A2, SP110, TNFSF10, GPS1, IL32, PMVK, ASCC3, TMEM248, RPS2, MYO18A, H1-4, PPP1R10, ALYREF, TNFRSF12A, FGFR2, EHF, BNIP1, BNIP3L, RPL31, CDR2L, VCX3A, CFAP298-TCP10L, PPP1R13L, MFF, LPAR2, RMDN2, EEF2, TSC22D3, RAB3D, PHB2, SIPA1L3, CTDSP1, MYH9, PLAAT4, RPS15A, LAPTM4A, CD63, RPL39, OASL, ADM, NPIPB13, TPT1, RPL24, RPL37A, NPM3, ZSCAN1, XAF1, NPTN, MEA1, BICDL1, RPL23, TRIB1, GJB1, RPS3A, YTHDF3, TINAGL1, MEPCE, RPL22L1, HLF, ZNF461, MARCHF6, RTL8B, TFAP2C, AIG1, TMED9, RMI2, FAP, SPATS2L, PTPRF, FAR2, ST6GALNAC4, RUFY3, BAIAP2, NEU1, AAMP, MTX2, SNRPN, PLP2, SCGB2A2, H1-3, MRPL57, PINK1, TTYH3, PDP1, ABRACL, MTFMT, IFNGR2, GTF2F1, KLC1, UTRN, GLB1L3, ARL4D, SAMD9L, IFITM3, ESPN, TPX2, CAST, AACS, PITX1, RNASET2, TMEM9B, SERTAD1, FUNDC2, SLC39A4, PAGE1, RPS12, NCOR2, ACAT2, MCM9, PRPSAP2, RSAD2, RPL27, NLN, AFAP1, YWHAQ, OPLAH, SUN2, DNAJB5, GADD45B, AXIN2, CCNY, SMARCA4, KRT81, GDF15, IFI44, LHFPL2, SULT1A1, ATAD3B, OIP5, TOMM70, ADGRL1, MYOF, LYNX1-SLURP2, FAM107B, ZNF282, IFIT3, FAM13A, NDRG1, PARD6B, BET1L, MRPL21, TLCD5, RPS27A, FAM120A, NCAM1, ZCCHC2, C5orf46, TXK, POLQ, EHD4, USP18, OAZ3, TRIAP1, METRN, CCDC124, RAB11FIP1, SMC5, STAT2, RAPGEF6, SPIRE2, UQCRQ, APOO, IGFBP3, MLX, YPEL2, ANXA2, RNF186, EPAS1, MBTD1, C19orf33, TARBP1, RPL5, PPP1R15B, TAMALIN, NBPF9, GRB7, STAT1, EDN1, RPL7A, RBMS1, GGCT, MAX, ASNSD1, PSMB1, IFIT2, PTPRA, NDRG2, FHDC1, RPS29, KLHL9, KDM6A, RPL27A, SLC23A1, FOXP1, PLEKHG4B, IFIH1, HERC6, GID8, SERPINF2, EEF1AKMT3, PADI3, XRN1, HINT1, MFSD12, SLC26A2, IMP3, AKAP8L, OAS2, VBP1, ABL2, RTL8A, NSD1, PI3, RPL4, TMBIM1, PDRG1, EIF3K, RPS24, ERC1, PPIA, RPL13, FAM53C, TRIM22, NAA20, PGK1, TUBA1B, LAP3, RRBP1, MMP15, WDR26, GPR137, AP2S1, CAPG, PEAK1, SRSF3, NDUFB5, XRCC2, PPHLN1, RPL26, ACACA, OAS3, DNALI1, FBXO46, FAM193A, FAM174A, CXADR, METAP1D, UTP4, FBXO21, MR1, GBP1, COX7B, CD163L1, DDX60, ZNF492, RPL13A, GRHL2, FDX1, TUBG2, EHBP1, SLC35A1, RPL34, BTN3A1, DBF4, CDK14, RNPS1, VGLL4, TRIB2, SQSTM1, GSTZ1, OSBPL11, UBE2L6, S100A9, PDK1, SNRPF, SPIN4, LTAP1, NR2F2, EDN2, HPCAL1, TRMT112, FLII, EIF3C, TMEM185B, TUBA1C, RILP, INAVA, SVIL, PLCH1, BSDC1, COLGALT1, CEP350, SELENOT, EIF3M, CANX, ASPSCR1, NIT2, DNAJC13, MELTF, SACK1D, PHYKPL, PRRX1, ZC3H12A, KRT80, EIF2AK3, FN1, HDDC2, ARMCX6, TMCO4, PARP12, TNFAIP3, CHCHD2, RPS21, S100A8, CHD8, DMXL2, RPS7, TUBA4A, FURIN, CENPV, KNOP1, MVP, DEDD, PATJ, IVL, PIP5K1C, SLC16A2, PTK7, SOX9, TRIM11, IFI16, STRBP, ARTN, PPIH, MASTL, CSTF2, FIBCD1, CHCHD10, EIF2S3, TOMM7, CD14, RPL37, NFIX, EHMT1, GLE1, MTUS1, APOL6, ATP5MC2, AP2B1, RPL18, C17orf100, CD36, DDX60L, KRTCAP3, RAN, TMUB2, RPS27L, KRT10, PIGL, OSBPL1A, UTP3, NUP214

Column: EMMM-15-e16715-s005.xlsx-G_gen_AB521_RFc_vs_CT-Symbol
Caption: PDX and most (> 100) were shared between the three PDXs (Fig 1H; Dataset **EV3**)  Dataset EV3  Click here for additional data file
Genes (176): REPS2, FOSB, GOLGA5, MT-ND1, TOB2, DTNB, PPP1R10, KCMF1, MTHFD2, RHOB, ZFAND5, THAP7, CXADR, MT-CO3, KRT6B, PLPP3, HSD17B2, NCK2, OAS3, GDF15, SFRP1, BMP7, PEAK1, WDR26, ERF, CTAG1A, LIAS, ADAM32, PRSS27, PLCG2, KANK3, DYNLL1, SMARCA2, WDR90, INHBA, HOOK2, MSANTD2, GLE1, MED25, FAXC, BTBD6, BANF1, H2AC25, PKP3, COL4A6, SMIM1, KPNA5, TMEM37, PLIN2, ST3GAL4, ARHGAP20, CHST1, FAM13A, ZNF253, CALM3, RHOF, SOX4, S100P, EPC2, USP15, ERGIC2, NUMBL, NOVA1, SAT1, SERPINI1, TMEFF2, VPS37B, RPH3A, FHDC1, LRRC57, LANCL3, CRACR2B, PRDM2, SRRT, SPTBN2, KRT19, CEBPD, ANKMY2, SOCS3, SLC16A1, OAS2, ARPC1A, NOVA2, EPHB6, GATA3, NFYA, ZEB2, CLDN7, MT-CO2, KLK5, PPP1R14C, TVP23B, SIX1, NCKAP5L, XXYLT1, MT-CYB, GNPTAB, DNAH2, OAS1, PRRX1, PCSK5, GATA2, RIMS1, CDC25C, STX2, BTG1, UBE2L6, CTR9, PARP9, LEMD2, FBXO27, C1orf210, PHACTR2, ECE1, UBE2F, ARHGAP32, COL1A1, EGLN3, NCAM1, DNTTIP2, ZSWIM6, CD14, ABO, BBOF1, ATP5IF1, AKR1D1, IQCE, COL1A2, CARNMT1, RUVBL1, HERC6, IFIT2, MT-CO1, ZC3HAV1, SSR1, SOX11, IL15, PLXNA2, PTPA, FYN, SLC26A2, MYADM, CPNE1, S100A11, UBE2Z, AHR, QKI, SEPTIN1, DNMBP, RNF41, CD320, CSKMT, CKAP4, MARK4, LRP1, SYNJ1, SNRPE, HUS1B, CIC, MT-ND4, NET1, AR, ABHD11, DNA2, SULT1A2, PAFAH2, ELF3, BMP1, ALDH1L1, SH3BGRL3, NR1D1, NRK, GAB1, SLFN5, LPAR6, DTX3L

Column: EMMM-15-e16715-s005.xlsx-I_gen_STG_RL_vs_CT-Symbol
Caption: PDX and most (> 100) were shared between the three PDXs (Fig 1H; Dataset **EV3**)  Dataset EV3  Click here for additional data file
Genes (591): SSR3, ATP5MC3, PTK2, SULT1A1, TBCE, NR4A3, FAAP100, SRSF6, PLXNB2, ATP5F1B, PLEKHM2, RPL31, TINAGL1, SOX4, HADHA, GABPB1, S100A6, TMTC4, NINJ2, GNAL, CHMP4B, NLGN2, GHITM, HECTD4, AGR2, SIX5, SLC30A9, PGAP1, CXCL2, UQCRB, ITPKC, LIG3, GNL3L, BBC3, RPL39, SS18, MTCH2, CLN6, APTX, RBM20, OTUD6B, NBPF15, TRMT11, ZNF839, PRKAR1A, TMEM256, AXIN1, TALDO1, WDR6, CEP192, ANKRD37, CLDN4, ZNF454, YWHAE, SNX3, CSNK1G1, MGST2, ATP6V0B, TUBA4A, C5orf46, ACBD7, ZFP36L1, UBE2A, REPIN1, FOXN1, DCTPP1, NFXL1, ERP29, S100P, UQCRH, RFC5, PET100, CA9, SLC3A2, LAMB2, FAM120AOS, MRFAP1, NDUFA1, COX5A, TPT1, RASA3, PTGS2, MAP2K3, CHADL, CCDC150, CLU, PPP1R9A, PDIA6, GPR153, KRT80, ZC4H2, TESC, RPL3, TIMM23B, TMEM192, BRCA2, EFL1, AGAP1, HACD3, CXCR4, POFUT4, IL11, UBA1, GAS6, COX7B, ARK2C, DHCR24, TCHP, LYPD3, GADD45G, ZNF793, PCNT, ANP32A, HOXC9, QPRT, TAGLN2, CSTB, HINT1, SH2B1, SSR4, S100A4, ATRAID, MDM4, CLIC1, CEBPB, SAR1B, LMNB2, SBF1, IRX1, POM121C, TRMT13, AP1G2, KLHDC3, CRTAC1, HES6, SEC61G, ZNF440, HLA-A, FGFBP1, B3GALT9, ADD3, MYL12A, RICTOR, ITGB6, GRAMD4, RNF114, P4HB, UQCRQ, ARHGAP18, CD55, TSTD1, OS9, CPS1, PRDX3, ETFA, LITAF, BDKRB2, ACTR3B, AKR7L, TARBP1, CDK2AP1, MXI1, UBXN4, GADD45GIP1, CALCA, COL9A3, PRDX5, RHOB, TMEM63B, PNMA1, RPL37, FGD6, RPN2, TPM2, CNTRL, PGAP6, MSLN, PTPRH, RAMP1, ZNF3, FOS, NDUFA6, SLCO4A1, KAZN, HMOX1, CLDN10, SNRPF, RETREG2, PMVK, POLR2H, PPP1R35, OTUB1, CAMK2N1, PPIA, ALG11, UTS2, CEP19, FOXO3B, RPS11, NDUFA8, MMS22L, WHAMM, ID3, SLC35E3, SLC20A1, LMNA, NPC2, GPAA1, MOK, HEXB, NR4A2, CKMT1A, GPC5, YEATS4, SKIC3, CDR2L, PPP4R4, GGNBP2, SLPI, EEF1A1, COX6B1, H2BC8, P4HA1, PDLIM3, PDIA4, RNF182, SSBP3, SNRPB, PTGS1, TOB1, HAGH, FA2H, ATP2B1, LEMD1, DGCR8, SAMD1, NAMPT, BTG2, CPE, NOM1, CHRDL2, TMEM132A, CWC15, TCP11L1, PSAP, RBMX2, TGFBI, PCDH7, SRSF10, C1R, EIF4A2, EPG5, SPTSSA, PLPP3, CCT7, KGD4, RAD23A, H4C3, PLOD3, LYST, SPG7, ARIH1, LAPTM4A, SOCS3, CLDN7, ADCY2, H2BC4, NMUR1, SIK1, PCBP1, COX8A, CTNND1, ZFP36, PLXND1, GOT1, SLC6A11, ACADVL, ROMO1, HAUS5, FSTL1, CRABP2, TICAM1, PDIA3, CNN3, PCCB, NDUFB1, COX6C, SPARC, MRPL34, ABHD4, EVL, DYNLT3, LYSMD3, WFDC2, NUTF2, ZNF33A, ATF3, NREP, NPM3, MYO19, CAMTA1, COX7C, TRAF7, NDUFB2, SCO2, TMEM209, IRF2, GPI, S100A10, PLAUR, CMYA5, OAZ1, KIFC1, C1QTNF2, NCSTN, IGFBP3, ECEL1, TTYH3, NUDT15, AREG, DTWD1, EIF5A, BCL3, KDM6B, DCAF4, EXTL3, SRSF9, ARHGEF18, RPN1, TSC22D1, EP400, FBLN1, NCOA7, SLC35B2, CCT2, GEN1, SFPQ, CEND1, POLR2I, ANKRD36C, DLL1, CSRP2, TMSB10, H2BC9, CEP350, CNTROB, PNKP, CNP, BZW1, ASF1A, FPGT-TNNI3K, INHBB, MYLIP, SERF2, ZNF430, PCSK1, KRT8, MT-CYB, COXFA4, MT3, TSPAN31, PEPD, TMCC1, GFOD1, SERPINE2, UPF2, LAMP2, AGAP3, ABRACL, PCBD1, MEX3D, HSBP1L1, MPV17, OST4, NKIRAS2, LTAP1, BASP1, NUCB2, HYI, SIRT5, WWTR1, COMT, ATP5MF, FADS2, OSGEP, S100A11, ACO2, FMC1, EGFR, TLE4, WWC2, VKORC1, DYNLL1, ZC3H12A, FSCN1, MYL12B, PLEKHG5, ADD2, ARGLU1, SHMT1, NUP214, CEP128, BRIP1, HP, ATP11A, SBSPON, PPP4R1, COL12A1, ZNF391, MT-ND4, IGFL1, DBF4B, RPL36, ITM2B, VPS33B, LAMB3, GPR156, WDR43, NPHP4, COL18A1, WDR11, BCL7C, BLNK, OBSL1, TST, PDSS2, ATP5F1A, HBEGF, CD63, ILF2, FOXC2, ATP1A1, SND1, HSPE1, CNKSR3, IRX5, C1orf50, TRPT1, GTF2I, LUC7L3, PON3, SERPINB5, USP12, DDR1, ALKBH5, FAM162A, JADE1, DUSP1, TAPBPL, SRGAP3, POLR2M, SRP9, EARS2, ATP6AP1, GADD45B, CHCHD10, MAF, LSM4, BET1, TMBIM6, LOXL2, EIF4A1, SULF2, PHGDH, KITLG, FRZB, CSF3R, SYT8, TUBA1C, PIGF, KRT18, LCN2, H2AC8, SPINT2, KIAA1217, GGH, IER3, BLOC1S1, RAB11B, COL1A1, SDR39U1, NDUFB4, GORASP1, DCXR, ZBTB37, PIM3, ACCS, GNS, JUNB, NMB, KCNC3, ZNF98, KRT81, SARS2, PFN1, CDCA4, YJU2B, ELAPOR1, PSMC2, ADIRF, LMAN1, SRSF5, RAB20, AZGP1, ARL6IP1, EPCAM, SH3BP4, MT-ND2, SOD2, TRMT1, RPL15, TDRD12, SLFN11, MT-ND3, COQ3, RASGEF1B, OGFOD1, BRD9, ANKRD62, TMED7, SLC12A7, TIPARP, NBPF9, TMEM130, SEC11C, NFKBIA, TRIO, PDHB, CD83, ENTPD5, SYNGR2, PLOD2, CRTC1, SLC25A5, PCLAF, GJB2, CALR, WFDC1, MAFB, MTHFSD, FOXJ1, PSME1, GRIPAP1, DDX11, TMEM213, ZSCAN5A, TCF7L2, LSR, COMMD6, CCDC80, UCKL1, SLC16A1, CGAS, AKT3, MANF, UCN, CLGN, ATP5PO, RAPGEFL1, MGST3, GOLGA8R, KCNAB3, RPL10, RAP2A, CMTR2, NDRG1, HAUS8, SLC16A3, UQCRC1, HSP90B1, TACSTD2, MEA1, EIF1, PLEKHG3, THOC1, CEP250, RPL7A, CRNKL1, SMDT1, TIMP1, PCK1, HNRNPF, BNIP3, PHF1, TMEM44, UBL5, PAIP2, QRSL1, ANKRD36, TCIM, TMEM185B

Column: EMMM-15-e16715-s005.xlsx-K_gen_STG_RFc_vs_CT-Symbol
Caption: PDX and most (> 100) were shared between the three PDXs (Fig 1H; Dataset **EV3**)  Dataset EV3  Click here for additional data file
Genes (235): CDK16, COPRS, WDR75, TTLL9, EGLN2, FRZB, HNRNPDL, ATG14, FOXP2, BCAP29, PCSK1, BRIP1, VPS39, NUTF2, USP5, SBSPON, NFKBIL1, FGD6, FMO5, CMTM7, LETMD1, RAMP1, GABRG2, TUBGCP5, GABBR1, STAG1, RAC1, DYNLL1, RIMS4, FOXO3B, TUBGCP6, RAD23A, BLNK, IFI27L2, SHC2, TMX2, PTPA, SLC4A1AP, S100A11, LNPK, HMGN3, SOCS6, CCNF, NME1, ACAA2, NAPG, CCDC127, ATP6V0B, ATG4D, KIAA1328, PHF6, AIP, BCAP31, SYNGR2, RNF44, STXBP2, ALPK1, CEP19, ARMCX5, EBP, CHCHD10, KLF5, AKAP10, INTS6, FXYD3, SLC2A14, SSBP1, MDH1B, OAS3, FLYWCH1, INO80, LONRF2, GIPC1, FKBP4, R3HDM2, ATP6V0E2, DRAXIN, H2AC4, H4C9, GJB2, DPH1, ZC3H15, MED27, MAFB, CPE, DPCD, PRDM1, CIAO1, DDI2, SLC38A2, TANC2, MEX3C, CLPTM1, ZNF763, SSBP3, HID1, CRACDL, SLFN12, BASP1, PAK1IP1, ADD3, BCL7C, WDR43, BLOC1S5, IGFBP2, PGM1, ENDOV, LRRC61, FSD1, PPP1R10, NXPH4, ELAPOR1, SRSF6, LSMEM1, CTXN1, PHEX, COL28A1, CDK5, RYBP, TUBB3, SIGLEC15, KDF1, POMGNT2, TRAF2, PSMA6, YPEL3, ARL4C, MYLIP, SLC75A1, NFXL1, NCBP1, ELN, PSME2, KCNB2, AGAP3, MYO19, MUC16, FLOT1, NBPF9, ATAD2, ZNF839, PTGES, PSMA7, ETV2, AK1, RAVER1, ERI3, MRPS15, ADM5, COPE, CLDN10, CTSA, KHDC4, FOXJ1, UTS2, GADD45G, BMP4, PJVK, CKMT1B, CALML5, SAMD10, GABARAP, PDE8A, DDIT3, GADD45B, NR6A1, LRPAP1, H4C8, ZFP69, NDUFS8, IFRD1, ATP1B3, RHOC, CCT6A, RNF167, RNF183, LPAR1, H3-3A, TRPV4, ECEL1, SH2B1, PTMS, TBC1D10B, PHF7, TIMP3, TAF13, WIPI1, RDH11, WNT3A, EFNA1, ATAD5, RAD51B, BCL6, CALR, RBMX, NR4A2, RPRML, MLEC, SNRNP35, ARK2C, DHFR, ACRBP, ZNF98, AZGP1, SBF1, STK26, TIMM17B, MT1F, TBC1D8, PIF1, XPNPEP1, ACSL4, MAST1, NUP43, MRAP2, RNASEH2A, MKRN3, TAGLN2, ATP5MF, LMF2, IRS2, CALCA, PLPBP, FLOT2, CLDN7, PPP1R35, DDAH1, CEMIP, EPHB6, C14orf132, SLC33A1, MT-ND2, CRTAC1, CTSZ, MYO1C

Column: EMMM-15-e16715-s005.xlsx-M_gen_STG_DNS_vs_CT-Symbol
Caption: PDX and most (> 100) were shared between the three PDXs (Fig 1H; Dataset **EV3**)  Dataset EV3  Click here for additional data file
Genes (595): CRABP2, KCNRG, CHSY1, PEG10, OR3A2, CXCL3, GNS, TTF1, CAMK2N1, CALR, INTS6, PDIA4, NFKB1, SELENBP1, CCP110, CCN2, PNRC1, HES1, DHCR24, GEN1, CCDC102B, TPX2, HSPB1, BMERB1, ZNF316, TIPARP, OTUD7B, JADE1, ITPRIP, WDR43, MTMR10, HNRNPDL, MCL1, SAT1, SHMT2, NR4A3, ZNF699, FOS, C11orf96, NDUFA8, SOD2, CCDC137, HTRA1, UBFD1, FRZB, KHNYN, H4C8, CRNKL1, CCT2, HSPB8, DUOX2, ITPR2, ZNF98, TMEM214, FAM167A, DENND10, INSIG1, MDH1, TAPBPL, CAVIN4, YEATS4, BEND5, BHLHE40, ATRAID, PSME1, INHBB, TNFAIP3, RTL8C, TCIM, BASP1, C1R, TRAF4, GRIPAP1, DMTN, GPAA1, UCN, STT3A, STK26, RBMXL1, CCNL1, TCERG1, GEM, IGFBP3, ENOSF1, NAMPT, PDPR, ANKRD37, NCOA7, PCNX2, CSRP1, DUSP16, TSEN2, RBM47, CALML3, ZNF440, NDEL1, PEPD, PDIA6, ANKRD65, KLF6, TMEM63B, PSMC2, SCP2, ETV6, CHD9, CLDN1, DNAJC3, PHF10, MEX3D, ILK, WWP1, CXCL8, S100P, SCAMP4, SERF2, MAFB, MYO19, TNF, GTF2I, HSP90B1, CP, RFX5, SLC2A14, JUNB, ASRGL1, NRARP, TICAM1, SCN2A, TCP1, KIAA0040, CAP1, SOCS3, MRPL12, KLF8, EP400, NUAK2, MAFF, TMBIM6, WWTR1, DRAM1, KSR1, GPR183, EIF1, TMIGD2, GLIPR1, COX8A, KLF16, ELP1, MSLN, RAB11FIP1, SMIM14, OAZ1, FKBP4, GOT1, ZFP36L1, HBEGF, SIGIRR, UPF3B, MLEC, CSRNP1, TYMP, NUTF2, AURKA, PCDH7, HSPE1, SDF2L1, PEX11B, ARHGAP8, SLC7A5, STRADA, ZNF776, EPRS1, ATAD5, CALCA, ITPKC, HNRNPA3, MYO10, TUBGCP5, PLAUR, EIF4A1, C1orf50, CCNK, GPC5, POU6F1, H2BC11, TMEM63A, SLC39A7, WEE1, SIX5, SPINT2, AKR1B1, KIFC3, VKORC1, UPF2, UBC, THOC2, PRNP, CDK16, CDK2AP2, IRF4, AREG, KRT8, JOSD1, EMP1, BMP6, ZNF84, TACSTD2, KRT6B, POLR2A, RHOB, TRAF5, CHMP1B, CXCL2, SPAG8, KRT16, ELAPOR1, SEC11C, CD81, ACOT13, SEC14L2, CD83, EPAS1, NFIL3, CLDN7, WDR90, RNF126, PPFIA1, MTERF1, TESC, ACSL4, S100A6, USP5, FRAT1, SERINC3, ARHGAP1, HENMT1, FRAT2, ZNF8, RAC3, NPC2, MUC1, ZNF33A, PTPRE, MAPK8IP2, ATP6AP1, IRX5, PCCB, GGH, EPHA2, TAGLN2, CARF, PIK3R1, EXO1, PIM3, SLC39A6, AZGP1, KRT81, PHLDB2, ITM2B, IER2, ACSL3, ETFA, STXBP5L, SLC25A25, ZNF703, RHOA, EVL, INHBA, CEBPB, NFATC1, CREB5, AP3M1, TRAF7, MYLIP, MBD2, SPDYA, PHACTR1, DMPK, SSR1, CPE, HSPA5, PSENEN, SEPTIN8, QPRT, DUSP8, FOSL2, LRATD1, TCHP, MEF2D, YPEL5, OSGEP, KLF9, CMTR2, PPIB, H3-3B, MT-ND3, RRAGB, OVGP1, SULT1A1, PDS5A, BTG2, REL, LRRC8E, DBI, GABRE, NBPF9, ACO2, MTHFD2, NCOA4, ARF1, CD74, IRX1, WTAP, KDM6B, SND1, SAMD10, PHF1, FOXC2, HEXIM1, SYF2, DUSP4, UBE2S, RBM20, ZNF521, IRF2BP2, COMT, H1-10, TRIB1, AGR2, GORASP1, FBXO32, ARK2C, ELMOD2, PTPRJ, SENP3, BBC3, SLC44A2, TOB1, HES2, ARHGEF35, LMNA, BMP5, TLE5, TFPI2, SLC40A1, LYPD3, ALKBH5, PRKAR1A, HLA-A, TCF12, NXPH4, BCAM, VAMP2, CYSTM1, PTMS, PNMA1, PGAP1, LRRC59, CAMK2G, GRAMD4, SLC22A3, ZFP36, SLC16A3, DAXX, ATP9B, TCP11L1, CSRP2, DUSP2, RAPGEFL1, TFRC, SAMD1, XBP1, GNL1, BBX, GHITM, ARHGAP33, NKTR, DENND3, RHEB, SLC35B2, ZNF750, SLC35E3, CTSV, ATP5MC3, LIF, ZNF714, SLC39A10, TMEM192, GNAL, CHMP4A, SEC24D, CPS1, OS9, FOXJ1, RIMS4, RPN1, FKBP8, SETD6, VPS72, DZIP1, SPG7, KLF4, SARS2, KLF2, EPCAM, MANF, DUSP1, XRCC6, LUC7L3, FLII, HMGB2, CPNE5, METRNL, PHB1, CNKSR3, PPP1R37, SMARCA5, LTAP1, PLOD3, PSAP, ARAP2, H1-2, SLC7A6OS, OSER1, MTHFD1L, WFDC2, OTUD6B, ID3, EGR1, KAZN, RAD23A, GADD45G, KIAA1328, SKIL, CAMK1D, IER3, B3GNT5, SERPINB13, SRSF6, VCAN, FAM174C, FOSB, SMIM8, JUND, MIDN, SERPINE2, FA2H, APEX1, IL6ST, EGR2, SRGAP3, DGCR8, SLC4A5, CREG2, MVK, LRRC41, SRRM1, OST4, SLC3A2, TBC1D8, NUCB2, NEDD8, ATP11A, MT-ND2, ATP5F1B, TPM4, UBE2C, CEP250, ESF1, POLDIP3, TARBP1, KRT19, R3HDM2, VMP1, H1-0, FOXO3B, SS18, KRT80, CLDN4, ANGEL2, ILF2, CPAMD8, MAP2K3, SASS6, ARF4, CXCL1, ARL6IP1, LAMP2, ZBTB22, CENPP, KRT5, GRAMD1A, DAPK3, STK3, NR4A2, NBEA, CLTC, SRP14, FADS2, SPHK1, AUTS2, PCSK1, NFKBIA, FH, MTX2, ARL5B, EEF1A1, SF3B4, CEP350, ATF3, PDIA3, KANTR, TNFRSF1A, ITPRIPL2, HELLS, GHRL, DKC1, ECEL1, CLK2, UQCRC1, UBA1, FPGT-TNNI3K, PDLIM3, MXD1, P4HA1, SMARCD3, IFT20, RNF182, PABPC1, NFKBIZ, HMOX1, CTSB, GDE1, SGMS2, ANXA6, COMMD5, PGM2L1, ARGLU1, CCNL2, TRDMT1, CIRBP, SIK1, CNN3, C5orf15, CFAP418, NFE2L2, FARSA, PIM1, MMS22L, FAM120A, NWD1, PNPLA8, DAND5, WWC2, LOC102724594, PLRG1, ZNF605, TMED7, FBXL20, PLOD1, CCNI, ESM1, IRF6, DYNLL1, MDM4, STX5, GOLGA8A, ANKRD36C, SGO2, UTS2, H2AC6, MFSD8, TRAK2, FGD6, DYNC2LI1, SLC12A7, GPD2, CDK5, ABCB8, TGIF1, RAP2B, SGK1, CCDC57, SERPINB5, AFAP1L1, KIFC1, SYAP1, CPM, EREG, PLOD2, CYB5A, PTGS2, CTNND1, TARS1, SSBP3
